Paper: PMC11153731
Gene lists read by software from the paper's tables and supplementary files (Rummagene). Names were converted to human gene symbols, whatever the organism studied; row order is not kept.

Column: Table_3.xlsx-SI_Table_2_ME2_cpm__all_genes-ENSEMBL_ID
Genes (89): AKR1B1, ALS2CL, AMIGO1, ANO9, APBA2, ARL4C, ATP6V0E2, BICDL1, BIRC3, CAMK4, CARD11, CARNS1, CD27, CD3E, CD5, CD6, CDCA4, CROCC, CTSF, CXCR3, CYP20A1, DOCK10, DPH1, ELP3, ENO2, EPHA1, GAMT, GATA3, GOLGA7B, GOLGA8B, GPATCH4, GPR174, GPR183, GZMM, HLA-DMA, HLA-DPB1, HLA-DQA1, HLA-DQB1, HRAS, ICOS, ID3, IL2RB, ITGB7, ITM2A, LCK, MARCHF9, METTL3, MFGE8, NELL2, NLRC3, NMT2, NSMF, OBSCN, OCIAD2, PCID2, PCNX2, PLCG1, PLCH2, PLEKHB1, PLEKHG5, PNPLA1, PTGDS, PYHIN1, RAD51D, RCAN3, RORC, RUVBL1, SBK1, SGF29, SIRPG, SIT1, SLAMF1, SPEG, SYCE1L, TCEA3, TCF7, TMEM161A, TMEM204, TNFRSF25, TRABD2A, TRAT1, TTC22, TXK, UBASH3A, WDR18, ZAP70, ZNF575, ZNF74, ZNHIT6

Column: Table_3.xlsx-SI_Table_2_ME2_cpm__all_genes-Gene_Symbol
Genes (88): AKR1B1, ALS2CL, AMIGO1, ANO9, APBA2, ARL4C, ATP6V0E2, BICDL1, BIRC3, CAMK4, CARD11, CARNS1, CD27, CD3E, CD5, CD6, CDCA4, CROCC, CTSF, CXCR3, CYP20A1, DOCK10, DPH1, ELP3, ENO2, EPHA1, GAMT, GATA3, GOLGA7B, GOLGA8B, GPATCH4, GPR174, GPR183, GZMM, HLA-DMA, HLA-DPB1, HLA-DQA1, HLA-DQB1, HRAS, ICOS, ID3, IL2RB, ITGB7, ITM2A, LCK, METTL3, MFGE8, NELL2, NLRC3, NMT2, NSMF, OBSCN, OCIAD2, PCID2, PCNX2, PLCG1, PLCH2, PLEKHB1, PLEKHG5, PNPLA1, PTGDS, PYHIN1, RAD51D, RCAN3, RORC, RUVBL1, SBK1, SGF29, SIRPG, SIT1, SLAMF1, SPEG, SYCE1L, TCEA3, TCF7, TMEM161A, TMEM204, TNFRSF25, TRABD2A, TRAT1, TTC22, TXK, UBASH3A, WDR18, ZAP70, ZNF575, ZNF74, ZNHIT6

Column: Table_4.xlsx-SI_Table_3_ME7_cpm__all_genes-ENSEMBL_ID; Table_4.xlsx-SI_Table_3_ME7_cpm__all_genes-Gene_symbol
Genes (52): BCAS4, BLK, CCDC50, CD19, CD1C, CD22, CD72, CD79A, CD79B, CEP85, CLMB, DHCR24, E2F5, FCER2, FCRL1, FCRL2, FCRL3, FCRL5, FCRLA, FICD, GPR18, HLA-DOA, LAMC1, LARGE2, MANEA, MICOS10, MS4A1, N4BP3, NFS1, NIBAN3, NT5E, OSBPL10, PKD1, PNO1, PNOC, RNF121, RNGTT, SGPP1, SLC17A9, SPIB, STAP1, TAF9B, TCL1A, TMEM102, TMEM156, TNFRSF13C, TNFRSF18, TRIM17, TSLIG3A, VPREB3, ZDHHC1, ZFP64

Column: Table_5.xlsx-Sheet1-node_name
Genes (20): CD27, CD3E, CD5, CD6, CXCR3, GATA3, GPR174, HLA-DPB1, HLA-DQA1, HLA-DQB1, ICOS, IL2RB, ITGB7, LCK, PLCG1, SLAMF1, TCF7, TRAT1, UBASH3A, ZAP70

Column: Table_6.xlsx-Sheet1-node_name
Genes (20): BLK, CD19, CD1C, CD22, CD72, CD79A, CD79B, FCER2, FCRL2, FCRL5, FCRLA, MS4A1, NIBAN3, NT5E, SPIB, STAP1, TCL1A, TNFRSF13C, TNFRSF18, VPREB3
